Source: Rummagene, which extracts columns of genes from supplementary tables. Genes are given as human symbols even where the study used another organism, and not in the table's order.

Genes (80): ETS1, NR1D1, IRF8, KPNB1, CXCR4, TET2, MARCHF1, BCL6, CXCR5, ZFP36L2, TNFAIP8, CARD11, DIPK1A, PLEK, JAK1, RCOR1, NCF4, IRF5, RASGRF1, ZNF365, RREB1, ZMIZ1, BCAS1, BCL9L, FOXP1, AFF1, WWOX, CD48, PTGER4, PLEC, MERTK, CD58, ELMO1, B4GALT5, CD28, ATXN1, PVR, RAD51B, CD226, CTSH, TNIP3, PDE4A, LPP, IL2RA, EOMES, LY86, PLXNC1, RGS1, ZBTB38, ZC3HAV1, SP140, STAT3, MAF, NSL1, CBLB, SLC9A8, IFNGR2, CD86, MAP3K14, CTLA4, SPRED2, BATF, CLEC16A, MTHFR, IL7R, GRB2, SH2B3, ANKRD55, RMI2, TBX6, JARID2, TAGAP, CNR2, CSF2RB, SLAMF7, VMP1, BATF3, CYP24A1, UBASH3B, ADO
Column: 13072_2021_383_MOESM5_ESM.xlsx-Sheet1-Additional_file_5_-_MS_risk_genes_overlapping_differentially_methylated_VDR_peaks
Caption: exposure to calcitriol. There were 26,134 differentially methylated CpGs corresponding to 7244 VDR peaks (**5**)  Additional file 5. MS risk genes overlapping differentially methylated VDR peaks

Genes (944): CCRL2, CAVIN1, BMPR1A, TNFSF14, OLIG2, TGFBR3, KLF1, RAP1GAP2, STC2, MICAL2, CSF1, KL, TRAF1, PLPP3, ASXL2, CYP3A5, MAFF, GGT5, CDKN1C, DGKD, PRKCB, S100A12, CYP1A1, NBEAL2, NIBAN1, NAV3, ETS1, LRRC32, CTSG, TALDO1, ITGA1, LIMS1, SOWAHC, LAX1, HIP1, CSGALNACT2, LRP8, FCMR, ESAM, NXPE3, VASN, ITPR1, PIGR, ATF7IP, SPATC1, OSGIN2, HFE, CRACR2A, ASTN2, HSPA4L, ASB2, LFNG, NPM2, KCNH2, SPEN, CCL4, ABI3BP, FRMD6, ZBED6, GRINA, PTX3, ENDOD1, USP49, TREML4, DYSF, CYP3A7, SLC45A4, ERN1, TTLL7, IL33R, PTPN4, IL24, ZFP28, MT1X, SDC4, RBM11, GPR160, GSR, ZNF701, SLC44A1, VNN1, CD22, DPP8, RAB3IP, ANKRD12, STARD10, GLIPR2, CXCL5, P2RY14, SGPP2, HMCN1, ZNF281, ABCB6, CYB5R4, FER, PLEKHG3, CXCL1, LRRFIP1, FADS2, ZNF442, ITGA7, CCDC69, SLCO4C1, RCAN2, LRIG1, ITSN2, TGFA, PXK, LATS1, ZNF230, UNC5B, MYH10, ITGA2B, TPST1, PBX1, CACNA2D2, MPIG6B, SPINK1, HELB, F2R, MED13L, NCKAP1, MARCKSL1, CATSPER2, NDST2, MAPK6, TET2, AGO2, CTTN, BAIAP2L1, KCNA3, HBG2, CLTCL1, FST, IRS1, GPATCH2L, CLGN, MPZL3, FGR, PDE3B, RETREG1, DIP2C, VWF, SLIT3, GRB10, AP1S3, ANXA3, FSD1L, RNF24, MAP7, EMP1, STON1, KCNC4, SLC2A6, PLAGL2, ZNF347, FPR2, GRIK5, TMEM170B, EPX, SLC47A1, MAFG, BIRC3, TFAP2E, EHD2, ZFYVE16, PF4, NBPF3, GLI2, NLRP12, DBN1, RAB3C, AIFM2, TSPAN10, THBD, MATK, PADI4, ECSCR, GALNT2, MBP, ADAM12, NCOA2, RAPGEF3, IFT56, RPS6KA5, ATP2C1, MSC, SIGLEC5, STXBP5, CITED4, MGST1, COL6A2, PIP4P2, LAT, LYST, HLA-DOB, MT1E, SLC30A1, LAMP1, TXLNB, GPR35, ATP9A, NCOR1, LTBP1, IGF2R, MMP25, TESPA1, DNAAF19, PDE4DIP, SERPINB2, RNF169, TRIM58, SOCS1, HIPK2, LYZ, KIF13A, APAF1, CLU, FABP4, TTC39B, HTRA3, NKG7, ALDH5A1, CXCL8, GAPT, SMCR8, HMBOX1, DGAT2, RIPOR2, CHI3L2, PADI2, NBN, SRC, STEAP4, RASA2, SCIN, IKZF4, ENAH, FZD6, CPD, SVIL, CDK14, CEACAM8, ARHGEF35, FFAR2, CASZ1, TAL1, AHRR, UBXN7, RAD54L2, PPP2R1B, CCL3, PTPRB, TTC9, TMEM131L, MSANTD3, RASGRP1, TNFRSF9, CDC42EP2, PIK3CB, SLCO4A1, FCER1A, TMEM63A, LDLR, SLAIN2, IL18R1, ZSWIM4, CD44, HP, LTF, ZNF117, MSRB1, HSPG2, NFKB1, MTMR3, HDC, ADARB2, PCOLCE2, ETS2, CLC, PDZD8, GCAT, DMWD, THBS1, CEP70, CMA1, RFLNB, FNDC3B, TRIO, IRAK3, SEC14L2, TBC1D16, TFRC, GPR157, PPM1H, KRT19, TPSAB1, ARHGAP20, P2RY2, ERMP1, NQO1, ITGB8, HCAR2, IRS2, TREML2, RASAL1, CYP1B1, TRIM35, MEIS2, FCER2, CLCF1, TARP, EVPL, CACFD1, DGKH, SPTB, GTSF1, ETV3, RIPOR3, AQP9, TMTC1, ADAM22, RNF144A, FCAMR, MEFV, MTCL2, PPP1R15A, OBSCN, SMARCD3, CCL7, QTMAN, ACSL1, HPGD, TMEM154, BST1, DDI2, ZNF521, TDRD6, MAP1A, GPRC5C, PLEKHN1, LIMK2, RAB11FIP4, ANPEP, SNX10, SQLE, MPP7, RHOH, PDE4D, NAMPT, MFSD6, PIK3CD, GP1BA, GLT1D1, PPP1R16B, ANK1, HMGCR, SELP, LMBRD2, NR6A1, DYRK3, RYR3, ADAMDEC1, NCOA1, ABCC6, POMK, MFAP3L, BMERB1, REL, DDHD1, SHPRH, INKA2, CLEC1B, CYFIP2, LGALSL, MTF1, TM4SF1, SERINC2, ADAMTS14, PSTPIP2, BMAL2, DIPK1B, C21orf91, DIAPH1, GOLGA7B, DMTN, OLIG1, MTARC1, OR8G5, SLC38A1, CLEC4D, EREG, WDR31, PRR16, CALB2, AVL9, APBB2, IL1RAP, RAB27B, P2RY1, EPB41, STOX2, ROCK2, ARHGEF28, GDPD5, GCSAML, PLXNB1, HSH2D, PPBP, IL1R2, COL6A1, TMED8, MT1F, DGKG, BSPRY, APCDD1, MSRB3, ADAMTS3, ANKEF1, SEPTIN10, RGP1, MEGF9, SLC44A2, NCOA7, ADGRL3, PANX2, ATP2A3, ABHD17C, ZC3H12A, KEL, KCNE1, PDE3A, S1PR4, KRT18, TEX15, BCL2A1, SCD, XYLT1, SOD2, TP53BP2, ZFYVE9, GNAQ, RAB11FIP1, CAMSAP3, KCNIP2, RALGAPA2, HRH4, PHACTR1, MMP10, SACK1G, MYO9A, ASH1L, PLIN5, CR2, CTSL, IL19, ZNF366, DOT1L, GRID2, GPR75, H6PD, LGR4, CLEC17A, PLCL1, CCDC9B, ZKSCAN1, TRIM33, KCNAB3, HCAR3, ORM1, SQSTM1, ZNF365, ZDHHC2, TENT5C, NOS3, ST3GAL4, MINDY2, CMTM1, SPRY1, GIPR, DLL1, TXN, MT1M, IRF4, SIGLEC6, KALRN, CPA3, LTB, CNR2, SMPDL3A, KIT, HBD, DPYSL3, BMI1, KSR1, SVIP, TUBB1, DNAJC6, DENND4C, NEDD4, TRIM56, HACD1, HSPA2, VILL, KLF9, DCANP1, SMCHD1, SERINC5, ZBTB37, FAM13B, ZC3H12C, CA12, H2BC12, TANK, GJB2, OLR1, MT1H, ATP13A3, IL1R1, LRP4, ST6GALNAC2, RESF1, CD82, DMPK, KLHL11, ZNF417, AKAP12, CDC42EP4, NFAT5, SP4, PGD, BCAR1, OSGIN1, NRG1, BEGAIN, LRP6, LRRC2, AQP3, FAM124A, AKR1C3, IRAK2, SLC16A7, ATP11B, F2RL1, TRIM16, LMTK1, PTPN12, SLC36A4, SGMS2, BRI3BP, KDM6B, PLIN4, INKA1, PANK3, NMB, WASHC2A, SLC35E3, ATP8B2, DOCK5, PGBD5, SPN, MT2A, INHBA, NAALADL1, USP53, ACSL5, COXFA4L3, DUSP6, GDF11, MCEMP1, SUCNR1, SIRPB1, ERV3-1, SAMD14, TNFRSF10A, ANK3, MARCHF8, PLA2G6, PNPLA1, CHRFAM7A, KREMEN1, GSG1, NOTCH3, PLIN2, AKNA, TMPPE, MCOLN1, MS4A2, HIPK3, KLF7, CBFA2T3, CHML, RYBP, SLC45A3, BRAF, FRMD3, SIK2, COBLL1, MAPRE3, GSTM1, CEACAM3, KCTD7, MACF1, GTF2A1, SEPTIN4, MED12L, APOBEC3D, S100P, SLC25A40, ANKRD33B, SLC12A6, SYTL2, PLXNC1, CPNE2, SREBF2, PTGS2, TANC1, RBP5, FCAR, SECISBP2L, MYO18A, MACC1, CENPV, UBXN10, METTL9, WASF3, GOLGA8B, FERMT2, ATL1, DSP, STK17B, SLC22A17, MYH9, SYNGR1, HEBP1, ADAM17, CPLX2, MT1G, MYLK, TLN2, RAB6B, IL1RN, ADORA2A, IL1B, CDYL2, ST6GALNAC3, MCTP2, MYOM1, TNIP1, OSBPL8, CD69, RABGEF1, NBEAL1, MAML2, ABCC3, RNF157, SH3BGRL2, RAB37, COL9A2, FBN1, ADGRE3, ZNF611, FBXL4, ZNF697, PDP2, MCTP1, CXCL6, ZNF736, AGAP1, TNIK, GATA2, CES1, LPXN, RASSF2, CSGALNACT1, MYBPC3, ARHGEF5, EVC, CEP170, PIM3, LIPN, CCNA1, TDO2, GJB6, PPP4R2, MAST4, SIPA1L2, ELAPOR2, MB21D2, ARHGEF12, CCNT1, ZNF844, CSTB, EXT1, ALDH1A2, GPR68, SEC22B, B3GALT2, SLAMF7, TIFAB, P2RX1, SPHK1, GAB2, PDGFA, L3MBTL3, PHLDA2, KIF3B, SCN4B, AKAP19, ASAP3, UGCG, PDE5A, PDLIM1, RTN4RL2, MEGF6, ADGRG3, KITLG, FAM43A, NECTIN1, TTPAL, KRT1, PTPRM, ADCYAP1, ADORA2B, FOLR3, NFKBIA, RCOR1, DTX4, ITGAX, ADGRB1, SLC18A2, FNIP2, GALNT3, LYN, AMZ1, ARHGAP24, ITGA2, JARID2, CATSPER1, ABCG1, PDLIM7, ZNF772, MGAT5, KHDRBS3, CYP27A1, SLC6A6, MYO1B, AKAP5, SMAD3, PLAUR, ZBTB7C, LSS, CDKN2B, MGAT3, HK2, H1-0, CEBPE, ELOVL6, SGIP1, GRAP2, CDC42EP3, SLC40A1, CKAP4, DIXDC1, TNFAIP6, MMP14, FAM107B, AKAP13, FLNB, ATP6V0A2, CACNA1H, CCL20, INSIG1, NCR3LG1, TUT4, RALGAPA1, RFX3, CCDC88C, POU2F2, ZNF516, SPOCD1, RUNX2, PLD1, TFR2, KIAA0319, BLTP3B, PPARG, PAX8, C3, LIN7A, IL1A, KLHL27, PIP5K1B, SPTA1, GFI1B, ADAM10, ODC1, TNFAIP3, KLF5, PLA2G7, PRG2, DACH1, NFKBIZ, PRICKLE1, ATP2B1, ZDHHC13, RC3H2, TDRD9, PEAR1, BDH1, AMOTL1, TGM3, ADGRG1, SLC7A11, STK17A, HIVEP1, ITK, ARAP3, CYP51A1, ZSCAN18, INPP5A, SERPINE1, ADA, ADAMTS7, MEIS3, ECE1, LNX2, MXD1, SPAG1, ACACB, GFOD1, UBASH3B, SLC16A6, ANO5, ICAM3, CASS4, CAVIN2, SEMA4A, FAM234B, SERTAD2, SYTL1, GDF15, CD274, MELTF, UCHL1, CXCR4, DTX1, GFI1, LNPEP, PRDM8, ENPP3, SIGLEC15, DCSTAMP, HYCC2, TSPAN2, PCSK6, ACO1, MSMO1, RASGRF1, PRKCE, AHCTF1, ELL2, CCL2, MMRN1, WLS, RFFL, LIF, FRY, MME, AASS, CCDC88B, MMP1, LPAR1, TXNRD1, PDZD2, XRRA1, JAKMIP2, PHLDA1, ZNF528, EMB, GUCY1B1, PELI3, AKR1C1, SOX13, DOCK3, FAM110B, NLRC3, CORO2A, SORL1, SYNE3, ZKSCAN8, RGS13, SERPINE2, FBXO48, LAMA5, SDC2, ITGB4, STAT4, HBG1, KIF21B, DNM3, HBB, ITGB3, TIMP3, QPCT, TNIP3, GCLM, EDN1, RHAG, SV2A, SNX29, ANGPT1, PER2, SLX4IP, SLC9A8, TPSG1, CHRNA7, VWA5A, PRKCQ, PELI2, CSF2RB, IL32, LCA5, COL24A1, DMXL2, NR5A2, JAG1, CD55, EHD1, PLAT, NIN, SERPINI1, MNMIP1, BEST1, RHEX, ZNF460, SLC24A3, SLC27A2, KCNJ11, POP1, TMEM200A, SESN3, ZNF699, SLC8A3
Column: 13072_2021_383_MOESM7_ESM.xlsx-DE_genes-Additional_file_7_-_Differentially_expressed_genes_adult_vs_paediatric
Caption: test; Figs. 5c and 6; co-location with genomic annotations is noted in Additional file **7**  Additional file 7. Differentially expressed genes, adult vs paediatric

Genes (1146): CD59, ATP10A, PIF1, PSCA, MLF1, CD248, RIOX2, SAMD4A, ASPM, CENPU, ZMYND12, METTL1, RPL39L, CCNB2, RAPH1, HSD11B1L, NEIL3, ERAP2, TXNIP, MEF2C, C18orf54, C21orf58, RTKN2, PECAM1, SPAG16, FAM117B, EPHX1, TSPAN15, SLC14A2, FRMD4B, ADGRE1, LIN9, PDE2A, APOE, RPS6KL1, MATN2, DSCC1, CHAF1B, CIMAP1B, CDR2L, CDIN1, PRADC1, CHCHD6, NDUFS7, AURKA, GLI3, SKA2, OAS2, RHOBTB1, PYHIN1, VWA1, PAOX, PXYLP1, STAG3, CCNA2, CLEC2D, KAT2A, RNASE4, ATP6V0E2, KIF23, CIP2A, MELK, HLA-DMA, EMC9, ENDOV, ELL3, ANLN, ARL4D, NOXA1, RAD9B, NDUFAF2, SLC37A3, CPE, PIGZ, CCL13, DDX60, GNGT2, MCM7, SERINC4, CCL8, PTPRH, SLC25A28, MANF, CIT, CD163, NDC80, TNFSF9, PSMC3IP, PBLD, RNASE3, NPAS2, SCIMP, RTN1, CHEK2, RIN2, PVALB, EXOSC5, ATF3, SPINK6, KIF22, TMEM237, CEP55, RHPN1, TPX2, FGF11, ENKD1, SRPRB, FAM111B, NME4, GEN1, EVL, RFPL2, HESX1, FHIT, ENG, HFE, CXCL10, ACTRT3, SHROOM1, DEPDC1, COX6B2, KHK, FBN2, NUDT7, ME1, FARP1, ZNF595, MTSS1, CHAD, AFMID, KCNN1, SNX7, ATF7IP2, TMEM26, PEMT, FUZ, PTMS, GPX7, HOMER1, CA2, FAM20C, PAQR8, LRRC45, KIF24, SELENOP, PAQR4, IFIT2, CIROZ, TTC23, LILRA5, CTSB, PRELID3A, TBX3, KIFC1, GNB3, GAS6, MTHFD1L, HERC6, PCNA, CD244, E2F1, SMAD6, PIPOX, MARVELD1, DENND6B, DCHS1, FHAD1, KCNJ5, MACROD1, EXD3, TCAF2, KREMEN2, ANK2, RTP4, CALHM6, COL7A1, ALOX15B, NCAPG, NR4A2, TDRD3, PDIA4, HYAL2, NME3, LGMN, RNASE2, NCAPH2, UCP3, DHODH, ADPRS, EPB41L5, BLNK, LMNTD2, CLDN7, GDPD3, BRME1, TMEM106C, ZFP57, NFE2L3, SRM, ACOX2, CERCAM, RRAS2, PARP15, AFAP1, GINS4, TSPAN5, TMEM51, DNA2, ATP2A1, NEB, AOAH, ESCO2, HAUS5, FKBP1B, TSPAN33, NRN1, LAMB2, CDC6, CP, CDC42EP5, TMEM266, AGAP4, LILRB4, USP18, PRAG1, CPVL, MCOLN2, POLR2J2, DIAPH3, PEX11G, PWP1, CDCA5, H2BC18, OCEL1, ACVR2B, C1QC, ASAP2, SPIRE2, DNAJC5B, CCDC80, PRIM1, DNAJC12, KCNAB1, C1orf198, CCZ1, HLA-DMB, BZW2, DYNC2I2, RNF141, LY86, LRP2BP, BOLA1, IQGAP3, CYP2U1, PKD2L1, KCNK13, KLRG1, CDCA3, C10orf105, NLGN2, CCDC157, PIMREG, DIRAS1, F13A1, KLHDC7B, AHCY, PDPN, ZNF385A, CAVIN3, FSCN1, SPAG5, SELL, TROAP, ANKS6, GPR150, ANKRD24, RAB38, XAF1, FBXL8, FJX1, RSAD2, HJURP, TBX6, OASL, MRPS26, ACCS, TMEM143, FN1, YPEL1, PGA5, FAAP24, DMAC1, CD180, CENPA, SLC18B1, HOXB3, MKI67, SLC25A19, PRTN3, IFI44, TSKS, ZCCHC24, IMMP2L, ADGRA3, BMP8B, TAF4B, ZNF554, KHDRBS2, ATP6V1C2, ZNF532, PARP2, SPC25, ZNF229, ALDH1B1, STAC3, TCN2, PPP2R2B, FGL2, C2, CRIM1, FGD6, CCDC154, NSUN7, DZIP1L, PLK1, COL8A2, ENGASE, NUSAP1, CD1D, ZNF57, GRIN3A, ALDH1L2, SCFD2, DNM1, MACROH2A2, AVIL, NR1D1, CTSV, BIRC5, DDIAS, PRR11, RNASEH2A, E2F8, ANKRD35, MZT2A, TFAP4, KIF18A, IL2RA, ZNF165, HLA-DRB1, SPATC1L, SAPCD2, CHRNE, CMKLR1, QDPR, FANCG, H2AC25, GATM, COLQ, S100A1, TIFA, GIMAP7, HELLS, COPG2, CENPF, CES3, PPM1N, SLC39A10, ROBO1, C15orf62, CMPK2, C16orf95, GALNT14, OTULINL, GATA3, PPP1R3G, SASH1, KCNJ15, SKA3, PLPP7, PAIP2B, TCF19, OAZ3, PKMYT1, HMGA2, PICK1, ZNF30, SLAIN1, MND1, PLEKHG5, MST1, AKR1E2, KNTC1, CORO6, IL12RB1, PPIC, PIERCE1, FEN1, C1QA, NUPR1, GPR155, DERL3, NEK2, MS4A6A, PDGFB, NCAPH, DPEP2, GINS2, ATP8B3, GPNMB, MEX3A, RAD54B, SLAMF9, ECI2, BATF2, ASF1B, RGS2, ZC3H12D, ZNF485, TPM2, PARP9, CACNA2D4, IFI44L, HSPA6, FANCA, CCL18, MGST2, IFIT3, CENPK, PXDC1, PHETA2, IRAG1, NASP, KIF11, GREB1, DRC9, ATP1B1, PPP1R13L, RUMY4, FAM161A, CCDC152, MARCHF1, CRTAM, RARRES1, EPN2, B4GALT2, MAGI3, SLC46A1, AQP11, HASPIN, BPHL, ECE2, CAMKMT, EPHB3, NPM3, NRP2, CD74, LOC728392, PRKAR1B, CST3, DTYMK, SPATA12, GBP2, LRRC27, NAV1, NHERF2, CHSY3, BHLHE41, GLCCI1, CBX2, ALDH7A1, EPS8, PDCD1LG2, RHOB, MX2, CDC25C, CHRNA6, IFI27L1, FCGR2C, CYP19A1, IFI35, WFS1, DBP, CHTF18, QPRT, PALLD, PPA1, PMP22, GPR146, MYBL2, SERPING1, ST6GAL1, DYNLT5, TBC1D10A, CA11, TNFSF13B, APBA1, ERO1B, TIPE3, IL23A, PDF, SLC9A9, MRPL2, PCSK4, MARCO, PRKN, TLR5, TK1, SHISA5, ISOC2, SPC24, FAM13A, HLA-DQA2, CDC45, GSDMC, RECQL4, HAVCR2, DNAAF11, GOLGA8A, APBB1, PLK4, CDK1, UBE2T, CNIH3, SNX22, IER5L, CENPE, CFI, RASSF4, MMACHC, DGLUCY, TSPAN13, WDR54, PLOD1, L3HYPDH, EHHADH, GRK4, DONSON, LAMA2, EXOSC6, DACT3, PDIA6, MLXIPL, ARMC9, NHLRC3, MMP12, CREM, CEP72, DUT, FBXL2, ORC6, MAF, FOLR2, DTL, RPL17, CD72, APOBEC3B, SERPINH1, GIMAP4, PPP1R9A, CTSZ, CD28, FBP1, CENPP, ZFP36L1, B3GNT7, PTGFRN, BIN1, RUBCNL, PHLDB1, HIRIP3, ADAT2, TMEM37, ADISSP, LILRA3, TOX, RUMY2, ADAMTS12, SDS, IGSF22, GPBAR1, RYR1, SPACA9, IFITM3, FSTL3, LGALS3BP, SDF2L1, A2M, DSEL, ASIC1, CERKL, RAD51AP1, MAN1C1, SLC2A8, SIAE, DCAF4, PLOD2, PDE9A, APOL3, PDE6B, CDC20, PCED1B, SIGLEC7, FGFR1, AURKB, PIK3IP1, SARDH, KANK2, TMEM42, SLC46A3, ACSF2, PJVK, SEMA4F, E2F7, SERPINF1, HLA-DRA, CCDC150, OIP5, QTRT1, NUDT12, NEFH, MYO1A, ADCK2, CTU2, CCDC34, MTUS1, TMEM144, RPP40, CEP170B, TMEM255B, CAMK1G, SLC12A8, HSD11B1, TIMM9, RAB3IL1, SPINT2, RPL13A, LRP11, HMGN3, CDKN2C, CDC25A, CACNB4, NDRG2, PRSS36, ZNF367, ZFP3, TGFBI, ATP6V1E2, PLB1, PDZD7, CDCA7, GNG12, SPATA20, ADAMTS10, IGFBP4, RNASE1, IFIT1, SLC4A11, HLA-F, IGF2BP1, BCKDHB, ITGB5, GINS1, NUF2, C5, SLC12A7, RTKN, CCNE1, EPHB2, TMT1A, DHX58, ARHGEF39, IRF7, PALD1, DEPTOR, NUMBL, ACSM4, CX3CR1, RIBC2, DSN1, MTFR2, ECHDC3, PTTG1, LRRC34, LCAT, PKD1L3, UBE2C, CTNNAL1, TLE3, PLAAT3, LGALS9, LPAR6, FCGBP, TLE6, SEZ6L2, MCM6, IL15, HNMT, TCTN2, FAM216A, BUB1, LPAR5, KAZN, TYMP, FSTL1, PLEK2, HLA-DOA, MN1, TMEM176A, G0S2, RNFT2, LEP, CDCA8, RASL11A, GCOM1, PDGFRL, FTCDNL1, P3H4, DPH1, ZNF519, THRB, MCM3, BIRC7, DPCD, SLC25A10, PCYOX1L, ZNF581, LILRB5, CALD1, SLC2A5, KCNMB1, TMEM8B, CLIC6, BACE1, SPESP1, TAGLN, FAM24B, TBC1D30, S1PR1, SPOCK1, USP2, IGF2BP3, SEC16B, ABHD14A, PGM3, TICRR, EXTL2, YPEL4, FBXO4, LY75, GUSB, PCGF2, CBR3, SNCA, HLA-DRB5, FCGR2A, SLC2A14, SIGLEC1, RASGRP3, CHIT1, PTK2, SIGLEC9, WNT5B, SERPINF2, CENPN, M1AP, DNAH17, LPL, MSR1, SKA1, ALDH2, MS4A4A, GPX3, TTK, PROCA1, MCM4, LPIN3, MX1, PLAAT4, OAS1, TLE5, RGS1, CLYBL, ACRBP, TMEM176B, ZNF287, PGA3, FAHD2B, SLAMF6, POLQ, SH2D4A, NAAA, ASPDH, OAF, TMEM223, APEX1, HEXIM2, CDR2, CTH, DEAF1, GPR65, PPFIA3, MCM10, CDH5, ANG, CD81, ZNF704, PEG3, RPS23, PLCH1, AKAP7, BDH2, CRYBB1, FANCI, NEURL2, RFC4, ZBTB8A, FBXW9, TRIM45, PLEKHH1, RAPGEF5, POGLUT2, LYG1, HSPA5, NMNAT2, CELSR2, KIF2C, ZNF827, UHRF1, LYVE1, LOC391322, SCO2, SLC6A12, PRDX2, CLEC1A, PLBD1, ALK, TFCP2L1, HGF, EPSTI1, TBC1D4, CTSF, SULT1C2, APOC1, ZNF575, PHGDH, CATIP, HROB, TRAP1, SIGIRR, PARD6G, PAICS, SRGAP3, COLEC12, RBP1, FCGR3A, VAMP5, CSF1R, CCNE2, AKAP1, DNAJC9, ABCA8, EGLN3, KIF20A, GIMAP6, ABCA6, PCLAF, RBFOX2, ITIH4, GTSE1, ID3, GIMAP1, ROBO3, GIMAP8, BUB1B, HLA-DPB1, PPP1R14B, TMEM63C, CHID1, CRELD2, CFH, OAS3, POGLUT3, FAM20A, MRPL17, RGMB, TMEM117, GLB1L, TOMM5, P3H3, LRRC61, NEIL1, INTU, RWDD2A, TEDC2, PDLIM4, TESMIN, TSPAN3, WDR62, RBFA, BAIAP2, CARD11, FBXO5, NAALAD2, SLC17A9, CDK2AP2, CD70, UBE2L6, GPR85, STMN1, ADAMTS6, ZNF703, NOTCH4, ZG16B, ZNF837, PDK2, HERPUD1, LRRC20, P2RY12, VARS1, ALS2CL, MAD2L1, CFB, HIVEP3, FZD2, AKAP6, CPED1, GGACT, MCM5, ZNF396, FABP3, TRIP13, ARL10, GRAMD1B, GGTA1, BNIP3, ETV1, POMC, IFT20, RASSF8, MOCOS, MTFP1, HHEX, UST, CDKN3, POLE2, MYO7A, HDAC9, CD79B, ASGR1, RNASET2, CC2D2A, UBE3D, CHEK1, RAD51, MRPL24, ADORA3, C1QB, CD200R1, EME1, TREML1, BRIP1, EXO1, CDT1, MXD4, CKS2, NEUROG3, THBS3, DHRS9, OSM, LIAT1, PXMP2, ISG15, TEDC1, POLD1, PLTP, LY96, SFXN2, SDC3, ARHGEF10L, S100Z, HELZ2, IFIT5, DNAH14, KNOP1, EGR3, SOBP, PSME2, LAMB3, DLGAP3, CCNB1, VAV2, MECR, LAIR2, BEAN1, NUDT6, HLA-DQA1, DNAI3, PRUNE2, SLC37A2, TSKU, PLXNA1, TRAIP, LGALS12, GAL3ST4, ZNRF3, MYBL1, OSGEPL1, LYNX1, TMEM86A, KCNC3, GIMAP2, LILRA4, HERC5, BTN3A2, LY6E, CENPM, TSPYL5, DISP1, ENDOG, IRF6, SLC16A1, RGS10, STAP1, VASH1, SPATA7, CDCA2, ZNF718, TRIM61, SLC37A4, RUMY1, HADH, TREM2, CEP112, FRMD4A, LPCAT1, CLSPN, SLC25A4, FOXM1, DNAJB5, LAP3, PPFIA4, SPTBN5, FOSB, ACYP2, SLC22A23, FKBP7, GALNT12, MYLK4, RRM2, CCDC163, PSTK, GMNN, ARHGEF19, SYT17, COL15A1, CKS1B, H2AX, SMYD5, STARD9, MNS1, SEPTIN3, RNASE6, RCCD1, STEAP1B, CACNA2D3, GRIN3B, MAP6D1, FBXO43, PTPRN2, VWCE, ADSS1, CD320, ANXA2R, KATNAL2, CD300LB, IQCK, HLA-DQB1, CENPH, PDIA5, SSPN, FXYD6, HSF4, TGFB2, KIF15, MYOM2, DLGAP5, CCL23, LMF1, HECTD2, CCSER1, CCND2, SPP1, POC1A, SPRY2, RNF145, NR3C2, CTSK, ZNF608, SIDT1, CD86, IRF8, RGL3, CYTL1, CIART, SLC7A8, ADTRP, VCAN, P4HA2, FOXP2, HLA-DPA1, DDIT4L, SH3BGR, PLAG1, SPAG4, CCND1, ZWINT, ARMC2, IFI27, MOV10, CLDN23, LY6G5B, GRIN2D, LIG1, PSD3, ABI3, TYMS, C1orf54, SHCBP1, PSMB10, BTN3A3, SHMT1, THOC3, DYRK4, RAD54L, TMEM163, DHRS3, HLA-DQB2, CD163L1, CBS, RMI2, IFI6, SFXN4, IGSF10, BSCL2, GALM
Column: 13072_2021_383_MOESM7_ESM.xlsx-DE_genes-Unnamed_2
Caption: test; Figs. 5c and 6; co-location with genomic annotations is noted in Additional file **7**  Additional file 7. Differentially expressed genes, adult vs paediatric

Genes (489): LAP3, ZNF385A, GIMAP8, CKAP4, MGST1, FN1, SLC12A8, ZNF595, PTPRN2, SYT17, MAFF, KCNJ15, PLD1, ADAM12, HIVEP3, C21orf91, CD28, TMEM26, AKAP7, LYZ, MGAT5, RCOR1, RAB3C, PGD, NRN1, SLC45A3, FCAMR, POC1A, MN1, TLR5, ALDH2, ASTN2, FFAR2, SLC25A40, KCNA3, CALHM6, HGF, DOT1L, TMEM170B, TMEM51, NAMPT, GLI3, FSD1L, SLCO4A1, TMEM131L, CSF1, RMI2, PGBD5, LGMN, RNASET2, SNX29, PEMT, METTL9, FRMD4A, DIXDC1, SLC37A3, NRP2, EHD1, QPCT, ITGAX, SASH1, PSD3, COL9A2, ARMC2, IL19, PAX8, TSPYL5, SLC44A2, PIP5K1B, DNAH17, MAF, CARD11, ECE1, RFX3, RIOX2, MAN1C1, TRIO, MARCKSL1, KLF1, TET2, SLC7A11, RAD54B, MACC1, ERN1, MSC, SLC24A3, LFNG, IL1B, PSTPIP2, RNF24, CES1, LYST, TMEM163, PALLD, AQP9, PRUNE2, PLXNC1, CSTB, TSKU, SPOCD1, SAMD4A, FRMD3, P2RY14, TNIP3, GLIPR2, PRKN, MS4A4A, ZNF366, CDC42EP3, TLN2, ARAP3, CD248, CMKLR1, ST6GAL1, CDYL2, TARP, TMEM37, OLIG2, IL15, PPA1, ZNF516, ANK1, PELI3, FXYD6, ZC3H12C, MX2, CD1D, SLC22A23, RAB11FIP1, MTMR3, CNR2, HFE, CCL2, LRRFIP1, NSUN7, TSPAN3, TCN2, SERPINI1, COL15A1, PLIN5, TBX6, EPHB3, SMAD3, TMED8, SPINT2, LMTK1, GP1BA, CCND2, PLCL1, SLC38A1, BZW2, SPINK1, FOXP2, VAMP5, KIF13A, ORM1, CD70, MME, CHCHD6, TNFSF13B, EVL, AKNA, PPM1H, MED12L, CD44, DMXL2, MMP12, OAF, IL1A, GPX3, CA2, ANPEP, CRIM1, CD274, CDCA2, CD82, C2, PTGS2, GALNT14, RASGRP3, RAPGEF3, RHEX, SLC9A9, RAB38, AKAP13, CSF2RB, IRF8, HMGCR, CTSK, FGD6, IL1RAP, PRKCE, ITGB8, PHACTR1, MARCO, UGCG, P2RY1, TRIM56, CASS4, ASH1L, GRIN3A, MPP7, ADGRE3, SEC22B, SLC25A28, DYRK3, CHIT1, CD69, DENND4C, PLBD1, HIP1, NIBAN1, TMEM266, ANK3, FGR, TALDO1, CSF1R, SSPN, ANKRD12, NR6A1, IL2RA, SPRY1, CCRL2, ANO5, ARMC9, SLC45A4, PHLDA1, PDIA6, EREG, AFMID, IL1RN, SVIL, SIGLEC1, LIF, KCNK13, SLC9A8, CCL8, CTSZ, PDCD1LG2, GIMAP1, DOCK5, GRK4, SLC25A19, ARHGAP24, TXNRD1, BCL2A1, IMMP2L, XYLT1, SH2D4A, CXCL8, SMPDL3A, ETS2, COLEC12, ZNF365, PARP15, FCAR, GGTA1, MTSS1, CTSB, CCL18, PRKCQ, ANK2, SLC37A2, PRKAR1B, PAQR8, BATF2, ABCG1, DGKG, CD59, FAM20C, ATF3, DCANP1, KCNE1, MEGF9, TGM3, FHIT, CD180, NPAS2, NFKBIA, AOAH, GALM, ST3GAL4, MCTP1, HLA-DOA, CORO2A, VWF, PRAG1, TYMP, FAM20A, GIMAP4, G0S2, FAM110B, CHRNA6, PLAUR, LIMS1, KLRG1, HDAC9, ASAP2, SIGLEC9, OSM, PTGFRN, TNIP1, TNIK, MGAT3, ARHGEF10L, RAB37, LYN, PNPLA1, EPN2, HSH2D, PPARG, IL23A, ITGB5, PLAAT3, GALNT12, PCSK6, MED13L, APBB2, MCM5, CR2, CD244, HIPK2, CDK1, HSD11B1, TFRC, PDLIM7, SLC7A8, PIPOX, MARCHF8, TDRD6, ENG, RPS6KA5, EGLN3, FNIP2, TMEM8B, CSGALNACT1, SPAG1, RUBCNL, KAZN, MCM3, HIPK3, CNIH3, SGPP2, COBLL1, SEMA4A, CACNB4, RGS1, GJB2, LAMB3, SLC6A6, DMAC1, KREMEN1, ALDH1A2, PLAT, CCDC88C, FAM13A, C1QA, IGF2R, CP, FCMR, KLHDC7B, DYSF, NAV3, INSIG1, ANKRD33B, SLAMF7, BSCL2, CATIP, LAMP1, GAB2, GLT1D1, MB21D2, HLA-DRB1, TNFAIP3, MELK, BIN1, CCL3, COLQ, ABCA6, SPRY2, RASGRF1, CD86, PMP22, TRIM35, SORL1, HIVEP1, BMERB1, FBP1, TBC1D10A, RNF157, P2RY2, EPHB2, UBASH3B, GNAQ, SGIP1, CBS, PLB1, PDE4DIP, LY86, SCIN, PDLIM4, ATP2C1, HLA-DRB5, RNF145, ME1, RYBP, WNT5B, ADORA2A, CD81, RALGAPA2, LRRC20, SERINC5, ATP11B, TBX3, IL1R2, SLC14A2, SPATC1, RAP1GAP2, DHRS9, TIFAB, AKR1E2, EMP1, ATP1B1, MLXIPL, ATP2A3, SLAMF9, NR1D1, PDZD7, JARID2, MAML2, IRS2, RIN2, SIPA1L2, IRAK2, ST6GALNAC2, ETS1, DTX1, RASSF4, ECHDC3, TMEM144, ZNF718, VNN1, ACSL1, LILRB4, MICAL2, FCGR2A, CLEC1A, SDC2, KLF9, KLF7, SGMS2, LTF, PLPP3, ADAMDEC1, EDN1, HK2, PIGR, ADORA2B, SLC44A1, FAM107B, MAST4, MTF1, MARCHF1, QTMAN, MSR1, UST, CXCR4, FHAD1, PRKCB, SOBP, LGALS9, BST1, SIRPB1, CD300LB, LIN7A, LPAR1, PBX1, MEF2C, FNDC3B, MBP, MMP14, ITPR1, POLD1, PELI2, C1QC, SUCNR1, NMNAT2, SEMA4F, SLC2A14
Column: 13072_2021_383_MOESM7_ESM.xlsx-Overlapping_DM_DE-Additional_file_7_-_Overlapping_differentially_expressed_and_differentially_methylated_genes_adult_vs_paediatric
Caption: test; Figs. 5c and 6; co-location with genomic annotations is noted in Additional file **7**  Additional file 7. Differentially expressed genes, adult vs paediatric

Paper: PMC7863270 (part 1 of 3)
